Paper: PMC8940742
Source: Rummagene, which extracts columns of genes from supplementary tables. Genes are given as human symbols even where the study used another organism, and not in the table's order.

Column: v1.xml-Table_1-Human_orthologous_gene
Genes (15): KCNJ1 KCNJ11 KCNJ12 KCNJ13 KCNJ14 KCNJ15 KCNJ16 KCNJ18 KCNJ2 KCNJ3 KCNJ4 KCNJ5 KCNJ6 KCNJ8 KCNJ9
